Paper: PMC9742476
Gene lists read by software from the paper's tables and supplementary files (Rummagene). Names were converted to human gene symbols, whatever the organism studied; row order is not kept.

Column: DataSheet1.docx-0-Gene_Symbol
Caption: Click here for additional data file
Genes (395): AASDH, ABCA13, ABCD2, ABCE1, ABHD18, ACADSB, ACTN1, ACTR6, ADGRG3, AGPAT5, AHSP, AIDA, AK9, AKT3, ALAS2, ALG6, ANAPC10, ANXA3, AP3M2, ARHGAP15, ARHGDIA, ASF1A, ATAD2B, ATF7IP2, ATG4C, ATR, BANK1, BBS9, BIRC3, BPI, BTLA, BZW1, CA1, CAMK2D, CAMK4, CASD1, CCDC127, CCDC141, CCNC, CCR7, CD2, CD200R1, CD28, CD3G, CD58, CD9, CD96, CEACAM4, CEACAM6, CEACAM8, CEP135, CEP85L, CHI3L1, CHORDC1, CLEC2D, CLK4, CLU, COMMD8, COPS4, COX11, COX20, CROT, CRYZ, CSNK1G3, CSPP1, CSTF3, CTTN, CWF19L2, CYP4F3, DBT, DCAF12, DCAF16, DDHD2, DDX18, DDX60, DEFA4, DENND11, DHX36, DIPK1A, DMTN, DNAH14, DNAJB4, DNAJC10, DNTTIP2, DOCK9, DPP4, DPY19L4, DYSF, DZIP3, EEF1E1, EGR1, EIF1AX, EIF3E, EIF4E, EIF5B, ELANE, ELMOD2, EMC2, EPHA4, ERI1, ERO1B, ERV3-1, ESF1, EXOSC8, FAM133B, FARS2, FASTKD1, FASTKD2, FCMR, FCRL1, FCRL3, FPGT, FUNDC2, G2E3, GBP4, GCC2, GCNT4, GCSAM, GIMAP2, GLMN, GNPDA2, GOLGA4, GOLGA8B, GP1BA, GPR15, GPR171, GSN, GTF3C3, GTPBP10, GZMK, HAT1, HEMK2, HERC6, HIBCH, HINT1, HIVEP2, HLTF, HMGN1, IBTK, ICE2, ICOS, IFI44, IFT57, IFT80, IKZF2, IL1R2, IL2RA, IL7R, INTS7, IPO11, ITGA2B, ITGA6, ITGB3, ITGB3BP, ITK, JCHAIN, KCNJ15, KIAA0232, KIAA1586, KIF3A, KLRF1, KMO, KPNA5, KRCC1, KRIT1, KRR1, KRTAP10-7, LARP7, LCE1D, LCN2, LDAH, LEF1, LGALSL, LPAR6, LRIF1, LRPPRC, LRRC40, LRRN3, LSM5, LSM8, LTF, LYPLA1, LYPLAL1, LYRM7, MANEA, MCOLN2, MCUB, METTL14, MGAM, MGAT4A, MIER3, MMADHC, MMP25, MMP8, MMP9, MPIG6B, MPO, MPP1, MRPL1, MRPS10, MRPS14, MSH2, MSMO1, MTARC2, MTX2, MYL9, MYNN, N4BP2, NAA15, NBEAL1, NDC1, NEK1, NELL2, NMT2, NOG, NOP58, NR1D2, NUP133, NUP35, NUP43, ODF2L, OLFM4, ORC3, ORMDL1, OSGEPL1, OXNAD1, P2RY10, PADI4, PARP15, PATJ, PEX3, PGAP1, PGLYRP1, PGM3, PHOSPHO1, PHOSPHO2, PIBF1, PIGK, PLCL1, PLEKHA1, PLEKHA3, PMS1, PMS2, PNPT1, POT1, PPIA, PPIL3, PPM1K, PREPL, PRH1, PRIM2, PROK2, PSMA5, PTCD3, PTGS1, PTPN22, PYHIN1, PYROXD1, RAB28, RAD17, RALGAPA1, RALGPS2, RBAK, RBM43, RBM48, RCAN3, RECQL, RHOH, RIF1, RIOK2, RNASE3, RPE, RPL22, RWDD4, S1PR1, SAMD12, SAMD9, SDAD1, SDHC, SDHD, SEC22A, SELENBP1, SENP7, SEPSECS, SEPTIN7, SERINC1, SH2D1B, SKAP1, SKIC3, SLAMF1, SLAMF6, SLC18B1, SLC25A33, SLC25A36, SLC25A37, SLC25A40, SLC35A3, SLC38A9, SLC4A1, SLC4A7, SLPI, SMARCAD1, SMC6, SMU1, SNRPD1, SNX25, SPDL1, SRFBP1, SRSF3, SSR3, STAMBPL1, STAT4, STRBP, SUCLG2, SUMO4, TAF1B, TAF9, TAS2R19, TAS2R20, TAS2R4, TAS2R46, TAS2R5, TAS2R50, TBC1D19, TC2N, TESPA1, TFB1M, THBS1, THEM4, TIGD1, TLR10, TMEM106B, TMEM156, TMEM168, TMEM209, TMEM243, TMTC3, TOMM70, TPMT, TRAF5, TRAT1, TRIP11, TRMT11, TRMT13, TRMT61B, TTC14, TTC21B, TXK, TXNDC9, TYW1B, UBE2V2, UCHL5, UFSP2, USP1, USP40, USP53, UTP15, VPS50, VSIG1, WDR19, WDR36, WDR75, WDR89, WRN, XRCC4, YAE1, YBX3, ZBTB41, ZC2HC1A, ZMAT1, ZMYM1, ZNF107, ZNF138, ZNF14, ZNF141, ZNF146, ZNF208, ZNF382, ZNF383, ZNF417, ZNF429, ZNF468, ZNF480, ZNF507, ZNF611, ZNF627, ZNF649, ZNF675, ZNF680, ZNF701, ZNF718, ZNF721, ZNF84, ZNHIT6, ZSCAN26
